Gene lists read by software from the paper's tables and supplementary files (Rummagene). Names were converted to human gene symbols, whatever the organism studied; row order is not kept.

Genes (48): ACAD8, ACAT2, ALG1, AP2M1, ASNS, ASPSCR1, ATP6V1C1, CDK6, CGGBP1, CTBP1, CTBP2, DCK, DHCR7, EEF1G, EIF2B5, EIF4G1, ESD, EVPL, FASTKD4, GGA3, GNG4, GRB2, HPCAL4, JMJD6, KRT23, MACROD1, MYC, MYO15B, NCEH1, NIT2, OTUD6B, PATL1, PDHX, PLEKHF2, PLK1, RAB43, RPS6KA1, SERPINB9, SH3RF1, SLC25A10, STT3A, SUN1, SYK, TAF5, TK1, TMED4, TOMM70, WDR41
Column: 41419_2025_7875_MOESM3_ESM.xlsx-Sheet1-Supplementary_Table_ST2_List_of_genes_whose_protein_expression_is; 41419_2025_7875_MOESM3_ESM.xlsx-Sheet2-Unnamed_0

Paper: PMC12271375
